Paper: PMC12192371
Source: Rummagene, which extracts columns of genes from supplementary tables. Genes are given as human symbols even where the study used another organism, and not in the table's order.

Column: AIAN-28-353.nxml-Table_1-HSP_type
Genes (8): L1CAM, ATL1, SPG11, AP5Z1, REEP1, SPAST, SPG7, FA2H

Column: AIAN-28-353.nxml-Supplementary_Table_1-ALDH18A1
Genes (5): AP4S1, AP4B1, AP4E1, AP5Z1, AP4M1

Column: AIAN-28-353.nxml-Supplementary_Table_1-ATL1
Genes (5): ATP13A2, CYP2U1, CYP7B1, B4GALNT1, BSCL2

Column: AIAN-28-353.nxml-Supplementary_Table_1-DDHD1
Genes (5): FARS2, DDHD2, ERLIN2, FA2H, ENTPD1

Column: AIAN-28-353.nxml-Supplementary_Table_1-GJC2
Genes (5): KIF5A, KIF1A, L1CAM, NIPA1, MTRFR

Column: AIAN-28-353.nxml-Supplementary_Table_1-PLP1
Genes (5): RNF170, REEP1, PNPLA6, RTN2, SLC33A1

Column: AIAN-28-353.nxml-Supplementary_Table_1-SPART
Genes (5): TFG, UCHL1, SPG21, SPG11, SPAST

Column: AIAN-28-353.nxml-Table_2-Gene
Genes (14): REEP1, CYP7B1, SPART, AP5Z1, SPG11, KIF5A, SPAST, ALDH18A1, KIF1A, ATL1, FA2H, L1CAM, BSCL2, SPG7

Column: AIAN-28-353.nxml-Table_3-HSP_type
Genes (7): KIF1A, AP5Z1, KIF5A, ALDH18A1, BSCL2, SPART, CYP7B1
